Paper: PMC12681514
Source: Rummagene, which extracts columns of genes from supplementary tables. Genes are given as human symbols even where the study used another organism, and not in the table's order.

Column: mmc2.xlsx-Table_S3-Table_S3_Topology_analysis_of_protein-protein_interactions_of_FPSPFR
Genes (134): ACE, ACE2, AGTR2, AKT1, ALAD, ALB, ANPEP, ARG2, ARSA, AVPR1A, BDKRB1, BRCA1, C3AR1, CA2, CACNA1B, CALCRL, CASP1, CCND1, CD4, CDC42, CFB, CHIT1, CMA1, CPB2, CTSD, CXCR4, CYP27B1, DNPEP, DPP4, DPP9, DRD1, ECE1, EDNRA, ELANE, ENPEP, EPHX2, ERAP1, ESR2, F10, F12, F2, F2R, F2RL1, F3, F7, FKBP5, FOLH1, FURIN, G6PD, GSR, GSTA1, GSTM1, GSTM2, GSTP1, HDAC8, HGF, HLA-A, HLA-DRB1, HMGCR, HRAS, HSP90AA1, IGF1, IL2, IL2RA, INSR, ITGA2, ITGA2B, ITGB3, KIT, KLK1, KLK4, KLKB1, LCN2, LGALS3, LNPEP, LYZ, MAOB, MC4R, MEN1, MME, MMP1, MMP2, MMP3, MMP8, MMP9, MTHFD1, NOD2, NOS3, NPPA, NPR3, NPY1R, NR1H2, NRP1, OPRM1, P2RY12, PARP1, PCSK1, PCSK2, PDE4D, PDE5A, PLA2G2A, PLAT, PLAU, PLG, PMS2, PPIG, PRCP, PRSS8, PRTN3, PSMB8, PSMB9, PSMC3, PTPN1, PTPRC, RAC1, RAF1, REN, SELE, SERPINA1, SERPINC1, SIRT1, SIRT3, SLC15A1, SRC, STAT1, STAT3, TACR1, TACR3, TGFB2, TMPRSS2, TPH1, TRHR, TTR, XPNPEP2

Column: mmc2.xlsx-Table_S4-Table_S4_Topology_analysis_of_protein-protein_interactions_of_LWDPPEGAP
Genes (116): ACE, ACE2, ADAM12, ADAM17, ADH1B, AGTR2, AKR1B1, AKT1, ALAD, ALB, ANPEP, ARG2, ATIC, AVPR1A, AVPR2, BRCA1, C3AR1, CA2, CALCRL, CASP1, CASP3, CDC42, CHIT1, CMA1, CRP, CSK, CTSD, DPP4, DUSP16, ECE1, EDNRA, EDNRB, ELANE, EPHX2, ERAP1, F10, F2, F2RL1, F7, FGF1, FKBP5, FURIN, G6PD, GCGR, GSR, GSTA1, GSTM1, GSTM2, GSTP1, HDAC8, HGF, HLA-A, HLA-DRB1, HMGCR, HRAS, HSP90AA1, IGF1, IGF1R, IL2, INSR, ITGA2B, ITGB3, KIT, LCN2, LNPEP, MAPK14, MC4R, MEN1, MME, MMP1, MMP14, MMP2, MMP3, MMP8, MMP9, NOS3, NPR3, NR1H2, NRP1, OPRM1, OTC, P2RY12, PDE4D, PIK3CG, PIK3R1, PLA2G2A, PLAT, PLAU, PLG, PMS2, PPARG, PPIG, PRTN3, PSMB8, PSMB9, PSMC3, PTGS2, PTPN1, PTPRC, RAC1, RAD51, RAF1, REN, S100A9, SELE, SRC, SSTR1, STAT1, STAT3, TACR1, TACR3, TAP1, TMPRSS2, TRHR, TTR, XPNPEP2
